Paper: PMC10942339
Source: Rummagene, which extracts columns of genes from supplementary tables. Genes are given as human symbols even where the study used another organism, and not in the table's order.

Column: media-3.xlsx-Table_4_Pool_IFN_I_II_gene_sets-Type_I_Interferon_Gene_Sets
Genes (68): ABCE1, ADAR, BST2, EGR1, GBP2, HFE, HLA-A, HLA-B, HLA-C, HLA-E, HLA-F, HLA-G, IFI27, IFI35, IFI6, IFIT1, IFIT2, IFIT3, IFITM1, IFITM2, IFITM3, IFNA1, IFNA10, IFNA13, IFNA14, IFNA16, IFNA17, IFNA2, IFNA21, IFNA4, IFNA5, IFNA6, IFNA7, IFNA8, IFNAR1, IFNAR2, IFNB1, IP6K2, IRF1, IRF2, IRF3, IRF4, IRF5, IRF6, IRF7, IRF8, IRF9, ISG15, ISG20, JAK1, MX1, MX2, OAS1, OAS2, OAS3, OASL, PSMB8, PTPN11, PTPN6, RNASEL, RSAD2, SAMHD1, SOCS1, SOCS3, STAT1, STAT2, TYK2, XAF1

Column: media-3.xlsx-Table_4_Pool_IFN_I_II_gene_sets-Unnamed_1
Genes (96): ABCE1, ADAR, BST2, CACTIN, CAV1, CDC37, CNOT7, DCST1, EGR1, FADD, GBP2, HFE, HLA-A, HLA-B, HLA-C, HLA-E, HLA-F, HLA-G, HSP90AB1, IFI27, IFI35, IFI6, IFIT1, IFIT2, IFIT3, IFITM1, IFITM2, IFITM3, IFNA1, IFNA10, IFNA13, IFNA14, IFNA16, IFNA17, IFNA2, IFNA21, IFNA4, IFNA5, IFNA6, IFNA7, IFNA8, IFNAR1, IFNAR2, IFNB1, IKBKE, IP6K2, IRAK1, IRF1, IRF2, IRF3, IRF4, IRF5, IRF6, IRF7, IRF8, IRF9, ISG15, ISG20, JAK1, LSM14A, MAVS, METTL3, MMP12, MUL1, MX1, MX2, NLRC5, OAS1, OAS2, OAS3, OASL, PIAS4, PSMB8, PTPN1, PTPN11, PTPN2, PTPN6, RIGI, RNASEL, RSAD2, SAMHD1, SP100, STAT1, STAT2, TBK1, TREX1, TRIM6, TTLL12, TYK2, UBE2K, USP18, WNT5A, XAF1, YTHDF2, YTHDF3, ZBP1

Column: media-3.xlsx-Table_4_Pool_IFN_I_II_gene_sets-Unnamed_2
Genes (103): ABCE1, ADAR, BST2, CACTIN, CAV1, CDC37, CNOT7, DCST1, EGR1, FADD, GBP2, HFE, HLA-A, HLA-B, HLA-C, HLA-E, HLA-F, HLA-G, HSP90AB1, IFI27, IFI35, IFI6, IFIT1, IFIT1B, IFIT2, IFIT3, IFITM1, IFITM2, IFITM3, IFNA1, IFNA10, IFNA13, IFNA14, IFNA16, IFNA17, IFNA2, IFNA21, IFNA4, IFNA5, IFNA6, IFNA7, IFNA8, IFNAR1, IFNAR2, IFNB1, IKBKE, IP6K2, IRAK1, IRF1, IRF2, IRF3, IRF4, IRF5, IRF6, IRF7, IRF8, IRF9, ISG15, ISG20, JAK1, LSM14A, MAVS, METTL3, MMP12, MUL1, MX1, MX2, MYD88, NLRC5, OAS1, OAS2, OAS3, OASL, PIAS4, PSMB8, PTPN1, PTPN11, PTPN2, PTPN6, RIGI, RNASEL, RSAD2, SAMHD1, SETD2, SHFL, SHMT2, SMPD1, SP100, STAT1, STAT2, TBK1, TREX1, TRIM56, TRIM6, TTLL12, TYK2, UBE2K, USP18, WNT5A, XAF1, YTHDF2, YTHDF3, ZBP1

Column: media-3.xlsx-Table_4_Pool_IFN_I_II_gene_sets-Unnamed_3
Genes (97): ADAR, B2M, BATF2, BST2, C1S, CASP1, CASP8, CCRL2, CD47, CD74, CMPK2, CMTR1, CNP, CSF1, CXCL10, CXCL11, DDX60, DHX58, EIF2AK2, ELF1, EPSTI1, GBP2, GBP4, GMPR, HELZ2, HERC6, HLA-C, IFI27, IFI30, IFI35, IFI44, IFI44L, IFIH1, IFIT2, IFIT3, IFITM1, IFITM2, IFITM3, IL15, IL4R, IL7, IRF1, IRF2, IRF7, IRF9, ISG15, ISG20, LAMP3, LAP3, LGALS3BP, LPAR6, LY6E, MOV10, MVB12A, MX1, NCOA7, NMI, NUB1, OAS1, OASL, OGFR, PARP12, PARP14, PARP9, PLSCR1, PNPT1, PROCR, PSMA3, PSMB8, PSMB9, PSME1, PSME2, RIPK2, RNF31, RSAD2, RTP4, SAMD9, SAMD9L, SELL, SLC25A28, SP110, STAT2, TAP1, TDRD7, TENT5A, TMEM140, TRAFD1, TRIM14, TRIM21, TRIM25, TRIM26, TRIM5, TXNIP, UBA7, UBE2L6, USP18, WARS1

Column: media-3.xlsx-Table_4_Pool_IFN_I_II_gene_sets-Unnamed_5; media-3.xlsx-Table_4_Pool_IFN_I_II_gene_sets-Unnamed_6
Genes (178): ABCE1, ADAR, B2M, BATF2, BST2, C1S, CACTIN, CASP1, CASP8, CAV1, CCRL2, CD47, CD74, CDC37, CMPK2, CMTR1, CNOT7, CNP, CSF1, CXCL10, CXCL11, DCST1, DDX60, DHX58, EGR1, EIF2AK2, ELF1, EPSTI1, FADD, GBP2, GBP4, GMPR, HELZ2, HERC6, HFE, HLA-A, HLA-B, HLA-C, HLA-E, HLA-F, HLA-G, HSP90AB1, IFI27, IFI30, IFI35, IFI44, IFI44L, IFI6, IFIH1, IFIT1, IFIT1B, IFIT2, IFIT3, IFITM1, IFITM2, IFITM3, IFNA1, IFNA10, IFNA13, IFNA14, IFNA16, IFNA17, IFNA2, IFNA21, IFNA4, IFNA5, IFNA6, IFNA7, IFNA8, IFNAR1, IFNAR2, IFNB1, IKBKE, IL15, IL4R, IL7, IP6K2, IRAK1, IRF1, IRF2, IRF3, IRF4, IRF5, IRF6, IRF7, IRF8, IRF9, ISG15, ISG20, JAK1, LAMP3, LAP3, LGALS3BP, LPAR6, LSM14A, LY6E, MAVS, METTL3, MMP12, MOV10, MUL1, MVB12A, MX1, MX2, MYD88, NCOA7, NLRC5, NMI, NUB1, OAS1, OAS2, OAS3, OASL, OGFR, PARP12, PARP14, PARP9, PIAS4, PLSCR1, PNPT1, PROCR, PSMA3, PSMB8, PSMB9, PSME1, PSME2, PTPN1, PTPN11, PTPN2, PTPN6, RIGI, RIPK2, RNASEL, RNF31, RSAD2, RTP4, SAMD9, SAMD9L, SAMHD1, SELL, SETD2, SHFL, SHMT2, SLC25A28, SMPD1, SOCS1, SOCS3, SP100, SP110, STAT1, STAT2, TAP1, TBK1, TDRD7, TENT5A, TMEM140, TRAFD1, TREX1, TRIM14, TRIM21, TRIM25, TRIM26, TRIM5, TRIM56, TRIM6, TTLL12, TXNIP, TYK2, UBA7, UBE2K, UBE2L6, USP18, WARS1, WNT5A, XAF1, YTHDF2, YTHDF3, ZBP1

Column: media-3.xlsx-Table_4_Pool_IFN_I_II_gene_sets-Type_II_Interferon_Gene_Sets
Genes (87): B2M, CAMK2A, CAMK2B, CAMK2D, CAMK2G, CD44, CIITA, FCGR1A, GBP1, GBP2, GBP3, GBP4, GBP5, GBP6, GBP7, HFE, HLA-A, HLA-B, HLA-C, HLA-DPA1, HLA-DPB1, HLA-DQA1, HLA-DQA2, HLA-DQB1, HLA-DQB2, HLA-DRA, HLA-DRB1, HLA-DRB3, HLA-DRB4, HLA-DRB5, HLA-E, HLA-F, HLA-G, ICAM1, IFI30, IFNG, IFNGR1, IFNGR2, IRF1, IRF2, IRF3, IRF4, IRF5, IRF6, IRF7, IRF8, IRF9, JAK1, JAK2, MID1, MT2A, NCAM1, OAS1, OAS2, OAS3, OASL, PML, PRKCD, PTAFR, PTPN6, SOCS1, SOCS3, SP100, STAT1, TRIM10, TRIM14, TRIM17, TRIM2, TRIM21, TRIM22, TRIM25, TRIM26, TRIM29, TRIM3, TRIM31, TRIM34, TRIM35, TRIM38, TRIM45, TRIM46, TRIM48, TRIM5, TRIM6, TRIM62, TRIM68, TRIM8, VCAM1

Column: media-3.xlsx-Table_4_Pool_IFN_I_II_gene_sets-Unnamed_9
Genes (233): ACOD1, ACTG1, ACTR2, ACTR3, ADAMTS13, AIF1, AQP4, ARG1, ARG2, ASL, ASS1, B2M, BST2, CALCOCO2, CAMK2A, CAMK2B, CAMK2D, CAMK2G, CAPG, CASP1, CCL1, CCL11, CCL13, CCL14, CCL15, CCL16, CCL17, CCL18, CCL19, CCL2, CCL20, CCL21, CCL22, CCL23, CCL24, CCL25, CCL26, CCL3, CCL3L1, CCL3L3, CCL4, CCL4L1, CCL4L2, CCL5, CCL7, CCL8, CD40, CD44, CD47, CD58, CD74, CD86, CDC37, CDC42, CDC42EP2, CDC42EP4, CFH, CFHR3, CFHR4, CIITA, CITED1, CLDN1, CRIPTO, CRIPTO3, CX3CL1, CXCL16, CYP11B1, CYP11B2, CYP27B1, DAPK1, DAPK3, DNAJA3, EDN1, EPRS1, EVL, FAS, FASLG, FCGR1A, FLNB, GAPDH, GBP1, GBP2, GBP3, GBP4, GBP5, GBP6, GBP7, GCH1, GSN, HCK, HFE, HLA-A, HLA-B, HLA-C, HLA-DPA1, HLA-DPB1, HLA-DQA1, HLA-DQA2, HLA-DQB1, HLA-DQB2, HLA-DRA, HLA-DRB1, HLA-DRB3, HLA-DRB4, HLA-DRB5, HLA-E, HLA-F, HLA-G, HMGB1, HPX, HSP90AB1, ICAM1, IFI30, IFITM1, IFITM2, IFITM3, IFNG, IFNGR1, IFNGR2, IL12B, IL12RB1, IL18, IL23R, IRF1, IRF2, IRF3, IRF4, IRF5, IRF6, IRF7, IRF8, IRF9, IRGM, JAK1, JAK2, KIF16B, KIF5B, KYNU, LGALS9, LGALS9B, LGALS9C, MED1, MEFV, MID1, MRC1, MT2A, MYC, MYO18A, MYO1C, NCAM1, NLRC5, NMI, NOD2, NOS2, NR1H2, NR1H3, NUB1, OAS1, OAS2, OAS3, OASL, OTOP1, PARP14, PARP9, PDE12, PECAM1, PIAS1, PML, PPARG, PRKCD, PTAFR, PTPN2, RAB11FIP5, RAB12, RAB20, RAB43, RAB7B, RIGI, RPL13A, RPS6KB1, SEC61A1, SERPINA3, SHFL, SIRPA, SIRPB1, SIRPG, SLC11A1, SLC26A6, SLC30A8, SNCA, SOCS1, SOCS3, SP100, STAR, STAT1, STX11, STX4, STX8, STXBP1, STXBP2, STXBP3, STXBP4, SUMO1, SUPT5H, SYNCRIP, TLR2, TLR3, TLR4, TP53, TRIM21, TRIM22, TRIM25, TRIM26, TRIM31, TRIM34, TRIM38, TRIM5, TRIM62, TRIM68, TRIM8, TXK, UBD, VAMP3, VAMP4, VAMP8, VCAM1, VIM, VPS26B, WAS, WNT5A, XCL1, XCL2, ZYX

Column: media-3.xlsx-Table_4_Pool_IFN_I_II_gene_sets-Unnamed_10
Genes (196): AAAS, ADAR, ARIH1, B2M, BST2, CAMK2A, CAMK2B, CAMK2D, CAMK2G, CD44, CIITA, EGR1, EIF2AK2, EIF4A1, EIF4A2, EIF4A3, EIF4E, EIF4E2, EIF4E3, EIF4G1, EIF4G2, EIF4G3, FCGR1A, FLNB, GBP1, GBP2, GBP3, GBP4, GBP5, GBP6, GBP7, HERC5, HFE, HLA-A, HLA-B, HLA-C, HLA-DPA1, HLA-DPB1, HLA-DQA1, HLA-DQA2, HLA-DQB1, HLA-DQB2, HLA-DRA, HLA-DRB1, HLA-DRB3, HLA-DRB4, HLA-DRB5, HLA-E, HLA-F, HLA-G, ICAM1, IFI27, IFI30, IFI35, IFI6, IFIT1, IFIT2, IFIT3, IFITM1, IFITM2, IFITM3, IFNA1, IFNA10, IFNA13, IFNA14, IFNA16, IFNA17, IFNA2, IFNA21, IFNA4, IFNA5, IFNA6, IFNA7, IFNA8, IFNAR1, IFNAR2, IFNB1, IFNG, IFNGR1, IFNGR2, IP6K2, IRF1, IRF2, IRF3, IRF4, IRF5, IRF6, IRF7, IRF8, IRF9, ISG15, ISG20, JAK1, JAK2, KPNA1, KPNA2, KPNA3, KPNA4, KPNA5, KPNA7, KPNB1, MAPK3, MID1, MT2A, MX1, MX2, NCAM1, NDC1, NEDD4, NUP107, NUP133, NUP153, NUP155, NUP160, NUP188, NUP205, NUP210, NUP214, NUP35, NUP37, NUP42, NUP43, NUP50, NUP54, NUP58, NUP62, NUP85, NUP88, NUP93, NUP98, OAS1, OAS2, OAS3, OASL, PIAS1, PIN1, PLCG1, PML, POM121, POM121C, PPM1B, PRKCD, PSMB8, PTAFR, PTPN1, PTPN11, PTPN2, PTPN6, RAE1, RANBP2, RIGI, RNASEL, RPS27A, RSAD2, SAMHD1, SEH1L, SOCS1, SOCS3, SP100, STAT1, STAT2, SUMO1, TPR, TRIM10, TRIM14, TRIM17, TRIM2, TRIM21, TRIM22, TRIM25, TRIM26, TRIM29, TRIM3, TRIM31, TRIM34, TRIM35, TRIM38, TRIM45, TRIM46, TRIM48, TRIM5, TRIM6, TRIM62, TRIM68, TRIM8, TYK2, UBA52, UBA7, UBB, UBC, UBE2E1, UBE2L6, UBE2N, USP18, VCAM1, XAF1

Column: media-3.xlsx-Table_4_Pool_IFN_I_II_gene_sets-Unnamed_11
Genes (200): ADAR, APOL6, ARID5B, ARL4A, AUTS2, B2M, BANK1, BATF2, BPGM, BST2, BTG1, C1R, C1S, CASP1, CASP3, CASP4, CASP7, CASP8, CCL2, CCL5, CCL7, CD274, CD38, CD40, CD69, CD74, CD86, CDKN1A, CFB, CFH, CIITA, CMKLR1, CMPK2, CMTR1, CSF2RB, CXCL10, CXCL11, CXCL9, DDX60, DHX58, EIF2AK2, EIF4E3, EPSTI1, FAS, FCGR1A, FGL2, FPR1, GBP4, GBP6, GCH1, GPR18, GZMA, HELZ2, HERC6, HIF1A, HLA-A, HLA-B, HLA-DMA, HLA-DQA1, HLA-DRB1, HLA-G, ICAM1, IDO1, IFI27, IFI30, IFI35, IFI44, IFI44L, IFIH1, IFIT1, IFIT2, IFIT3, IFITM2, IFITM3, IFNAR2, IL10RA, IL15, IL15RA, IL18BP, IL2RB, IL4R, IL6, IL7, IRF1, IRF2, IRF4, IRF5, IRF7, IRF8, IRF9, ISG15, ISG20, ISOC1, ITGB7, JAK2, KLRK1, LAP3, LATS2, LCP2, LGALS3BP, LY6E, LYSMD2, MARCHF1, MT2A, MTHFD2, MVP, MX1, MX2, MYD88, NAMPT, NCOA3, NFKB1, NFKBIA, NLRC5, NMI, NOD1, NUP93, OAS2, OAS3, OASL, OGFR, P2RY14, PARP12, PARP14, PDE4B, PELI1, PFKP, PIM1, PLA2G4A, PLSCR1, PML, PNP, PNPT1, PSMA2, PSMA3, PSMB10, PSMB2, PSMB8, PSMB9, PSME1, PSME2, PTGS2, PTPN1, PTPN2, PTPN6, RAPGEF6, RBCK1, RIGI, RIPK1, RIPK2, RNF213, RNF31, RSAD2, RTP4, SAMD9L, SAMHD1, SECTM1, SELP, SERPING1, SLAMF7, SLC25A28, SOCS1, SOCS3, SOD2, SP110, SPPL2A, SRI, SSPN, ST3GAL5, ST8SIA4, STAT1, STAT2, STAT3, STAT4, TAP1, TAPBP, TDRD7, TMT1B, TNFAIP2, TNFAIP3, TNFAIP6, TNFSF10, TOR1B, TRAFD1, TRIM14, TRIM21, TRIM25, TRIM26, TXNIP, UBE2L6, UPP1, USP18, VAMP5, VAMP8, VCAM1, WARS1, XAF1, XCL1, ZBP1, ZNFX1

Column: media-3.xlsx-Table_4_Pool_IFN_I_II_gene_sets-Unnamed_13; media-3.xlsx-Table_4_Pool_IFN_I_II_gene_sets-Unnamed_14
Genes (469): AAAS, ACOD1, ACTG1, ACTR2, ACTR3, ADAMTS13, ADAR, AIF1, APOL6, AQP4, ARG1, ARG2, ARID5B, ARIH1, ARL4A, ASL, ASS1, AUTS2, B2M, BANK1, BATF2, BPGM, BST2, BTG1, C1R, C1S, CALCOCO2, CAMK2A, CAMK2B, CAMK2D, CAMK2G, CAPG, CASP1, CASP3, CASP4, CASP7, CASP8, CCL1, CCL11, CCL13, CCL14, CCL15, CCL16, CCL17, CCL18, CCL19, CCL2, CCL20, CCL21, CCL22, CCL23, CCL24, CCL25, CCL26, CCL3, CCL3L1, CCL3L3, CCL4, CCL4L1, CCL4L2, CCL5, CCL7, CCL8, CD274, CD38, CD40, CD44, CD47, CD58, CD69, CD74, CD86, CDC37, CDC42, CDC42EP2, CDC42EP4, CDKN1A, CFB, CFH, CFHR3, CFHR4, CIITA, CITED1, CLDN1, CMKLR1, CMPK2, CMTR1, CRIPTO, CRIPTO3, CSF2RB, CX3CL1, CXCL10, CXCL11, CXCL16, CXCL9, CYP11B1, CYP11B2, CYP27B1, DAPK1, DAPK3, DDX60, DHX58, DNAJA3, EDN1, EGR1, EIF2AK2, EIF4A1, EIF4A2, EIF4A3, EIF4E, EIF4E2, EIF4E3, EIF4G1, EIF4G2, EIF4G3, EPRS1, EPSTI1, EVL, FAS, FASLG, FCGR1A, FGL2, FLNB, FPR1, GAPDH, GBP1, GBP2, GBP3, GBP4, GBP5, GBP6, GBP7, GCH1, GPR18, GSN, GZMA, HCK, HELZ2, HERC5, HERC6, HFE, HIF1A, HLA-A, HLA-B, HLA-C, HLA-DMA, HLA-DPA1, HLA-DPB1, HLA-DQA1, HLA-DQA2, HLA-DQB1, HLA-DQB2, HLA-DRA, HLA-DRB1, HLA-DRB3, HLA-DRB4, HLA-DRB5, HLA-E, HLA-F, HLA-G, HMGB1, HPX, HSP90AB1, ICAM1, IDO1, IFI27, IFI30, IFI35, IFI44, IFI44L, IFI6, IFIH1, IFIT1, IFIT2, IFIT3, IFITM1, IFITM2, IFITM3, IFNA1, IFNA10, IFNA13, IFNA14, IFNA16, IFNA17, IFNA2, IFNA21, IFNA4, IFNA5, IFNA6, IFNA7, IFNA8, IFNAR1, IFNAR2, IFNB1, IFNG, IFNGR1, IFNGR2, IL10RA, IL12B, IL12RB1, IL15, IL15RA, IL18, IL18BP, IL23R, IL2RB, IL4R, IL6, IL7, IP6K2, IRF1, IRF2, IRF3, IRF4, IRF5, IRF6, IRF7, IRF8, IRF9, IRGM, ISG15, ISG20, ISOC1, ITGB7, JAK1, JAK2, KIF16B, KIF5B, KLRK1, KPNA1, KPNA2, KPNA3, KPNA4, KPNA5, KPNA7, KPNB1, KYNU, LAP3, LATS2, LCP2, LGALS3BP, LGALS9, LGALS9B, LGALS9C, LY6E, LYSMD2, MAPK3, MARCHF1, MED1, MEFV, MID1, MRC1, MT2A, MTHFD2, MVP, MX1, MX2, MYC, MYD88, MYO18A, MYO1C, NAMPT, NCAM1, NCOA3, NDC1, NEDD4, NFKB1, NFKBIA, NLRC5, NMI, NOD1, NOD2, NOS2, NR1H2, NR1H3, NUB1, NUP107, NUP133, NUP153, NUP155, NUP160, NUP188, NUP205, NUP210, NUP214, NUP35, NUP37, NUP42, NUP43, NUP50, NUP54, NUP58, NUP62, NUP85, NUP88, NUP93, NUP98, OAS1, OAS2, OAS3, OASL, OGFR, OTOP1, P2RY14, PARP12, PARP14, PARP9, PDE12, PDE4B, PECAM1, PELI1, PFKP, PIAS1, PIM1, PIN1, PLA2G4A, PLCG1, PLSCR1, PML, PNP, PNPT1, POM121, POM121C, PPARG, PPM1B, PRKCD, PSMA2, PSMA3, PSMB10, PSMB2, PSMB8, PSMB9, PSME1, PSME2, PTAFR, PTGS2, PTPN1, PTPN11, PTPN2, PTPN6, RAB11FIP5, RAB12, RAB20, RAB43, RAB7B, RAE1, RANBP2, RAPGEF6, RBCK1, RIGI, RIPK1, RIPK2, RNASEL, RNF213, RNF31, RPL13A, RPS27A, RPS6KB1, RSAD2, RTP4, SAMD9L, SAMHD1, SEC61A1, SECTM1, SEH1L, SELP, SERPINA3, SERPING1, SHFL, SIRPA, SIRPB1, SIRPG, SLAMF7, SLC11A1, SLC25A28, SLC26A6, SLC30A8, SNCA, SOCS1, SOCS3, SOD2, SP100, SP110, SPPL2A, SRI, SSPN, ST3GAL5, ST8SIA4, STAR, STAT1, STAT2, STAT3, STAT4, STX11, STX4, STX8, STXBP1, STXBP2, STXBP3, STXBP4, SUMO1, SUPT5H, SYNCRIP, TAP1, TAPBP, TDRD7, TLR2, TLR3, TLR4, TMT1B, TNFAIP2, TNFAIP3, TNFAIP6, TNFSF10, TOR1B, TP53, TPR, TRAFD1, TRIM10, TRIM14, TRIM17, TRIM2, TRIM21, TRIM22, TRIM25, TRIM26, TRIM29, TRIM3, TRIM31, TRIM34, TRIM35, TRIM38, TRIM45, TRIM46, TRIM48, TRIM5, TRIM6, TRIM62, TRIM68, TRIM8, TXK, TXNIP, TYK2, UBA52, UBA7, UBB, UBC, UBD, UBE2E1, UBE2L6, UBE2N, UPP1, USP18, VAMP3, VAMP4, VAMP5, VAMP8, VCAM1, VIM, VPS26B, WARS1, WAS, WNT5A, XAF1, XCL1, XCL2, ZBP1, ZNFX1, ZYX

Column: media-3.xlsx-Table_4_Pool_IFN_I_II_gene_sets-Unnamed_16; media-3.xlsx-Table_4_Pool_IFN_I_II_gene_sets-Unnamed_17; media-3.xlsx-Table_4_Pool_IFN_I_II_gene_sets-Unnamed_21
Genes (509): AAAS, ABCE1, ACOD1, ACTG1, ACTR2, ACTR3, ADAMTS13, ADAR, AIF1, APOL6, AQP4, ARG1, ARG2, ARID5B, ARIH1, ARL4A, ASL, ASS1, AUTS2, B2M, BANK1, BATF2, BPGM, BST2, BTG1, C1R, C1S, CACTIN, CALCOCO2, CAMK2A, CAMK2B, CAMK2D, CAMK2G, CAPG, CASP1, CASP3, CASP4, CASP7, CASP8, CAV1, CCL1, CCL11, CCL13, CCL14, CCL15, CCL16, CCL17, CCL18, CCL19, CCL2, CCL20, CCL21, CCL22, CCL23, CCL24, CCL25, CCL26, CCL3, CCL3L1, CCL3L3, CCL4, CCL4L1, CCL4L2, CCL5, CCL7, CCL8, CCRL2, CD274, CD38, CD40, CD44, CD47, CD58, CD69, CD74, CD86, CDC37, CDC42, CDC42EP2, CDC42EP4, CDKN1A, CFB, CFH, CFHR3, CFHR4, CIITA, CITED1, CLDN1, CMKLR1, CMPK2, CMTR1, CNOT7, CNP, CRIPTO, CRIPTO3, CSF1, CSF2RB, CX3CL1, CXCL10, CXCL11, CXCL16, CXCL9, CYP11B1, CYP11B2, CYP27B1, DAPK1, DAPK3, DCST1, DDX60, DHX58, DNAJA3, EDN1, EGR1, EIF2AK2, EIF4A1, EIF4A2, EIF4A3, EIF4E, EIF4E2, EIF4E3, EIF4G1, EIF4G2, EIF4G3, ELF1, EPRS1, EPSTI1, EVL, FADD, FAS, FASLG, FCGR1A, FGL2, FLNB, FPR1, GAPDH, GBP1, GBP2, GBP3, GBP4, GBP5, GBP6, GBP7, GCH1, GMPR, GPR18, GSN, GZMA, HCK, HELZ2, HERC5, HERC6, HFE, HIF1A, HLA-A, HLA-B, HLA-C, HLA-DMA, HLA-DPA1, HLA-DPB1, HLA-DQA1, HLA-DQA2, HLA-DQB1, HLA-DQB2, HLA-DRA, HLA-DRB1, HLA-DRB3, HLA-DRB4, HLA-DRB5, HLA-E, HLA-F, HLA-G, HMGB1, HPX, HSP90AB1, ICAM1, IDO1, IFI27, IFI30, IFI35, IFI44, IFI44L, IFI6, IFIH1, IFIT1, IFIT1B, IFIT2, IFIT3, IFITM1, IFITM2, IFITM3, IFNA1, IFNA10, IFNA13, IFNA14, IFNA16, IFNA17, IFNA2, IFNA21, IFNA4, IFNA5, IFNA6, IFNA7, IFNA8, IFNAR1, IFNAR2, IFNB1, IFNG, IFNGR1, IFNGR2, IKBKE, IL10RA, IL12B, IL12RB1, IL15, IL15RA, IL18, IL18BP, IL23R, IL2RB, IL4R, IL6, IL7, IP6K2, IRAK1, IRF1, IRF2, IRF3, IRF4, IRF5, IRF6, IRF7, IRF8, IRF9, IRGM, ISG15, ISG20, ISOC1, ITGB7, JAK1, JAK2, KIF16B, KIF5B, KLRK1, KPNA1, KPNA2, KPNA3, KPNA4, KPNA5, KPNA7, KPNB1, KYNU, LAMP3, LAP3, LATS2, LCP2, LGALS3BP, LGALS9, LGALS9B, LGALS9C, LPAR6, LSM14A, LY6E, LYSMD2, MAPK3, MARCHF1, MAVS, MED1, MEFV, METTL3, MID1, MMP12, MOV10, MRC1, MT2A, MTHFD2, MUL1, MVB12A, MVP, MX1, MX2, MYC, MYD88, MYO18A, MYO1C, NAMPT, NCAM1, NCOA3, NCOA7, NDC1, NEDD4, NFKB1, NFKBIA, NLRC5, NMI, NOD1, NOD2, NOS2, NR1H2, NR1H3, NUB1, NUP107, NUP133, NUP153, NUP155, NUP160, NUP188, NUP205, NUP210, NUP214, NUP35, NUP37, NUP42, NUP43, NUP50, NUP54, NUP58, NUP62, NUP85, NUP88, NUP93, NUP98, OAS1, OAS2, OAS3, OASL, OGFR, OTOP1, P2RY14, PARP12, PARP14, PARP9, PDE12, PDE4B, PECAM1, PELI1, PFKP, PIAS1, PIAS4, PIM1, PIN1, PLA2G4A, PLCG1, PLSCR1, PML, PNP, PNPT1, POM121, POM121C, PPARG, PPM1B, PRKCD, PROCR, PSMA2, PSMA3, PSMB10, PSMB2, PSMB8, PSMB9, PSME1, PSME2, PTAFR, PTGS2, PTPN1, PTPN11, PTPN2, PTPN6, RAB11FIP5, RAB12, RAB20, RAB43, RAB7B, RAE1, RANBP2, RAPGEF6, RBCK1, RIGI, RIPK1, RIPK2, RNASEL, RNF213, RNF31, RPL13A, RPS27A, RPS6KB1, RSAD2, RTP4, SAMD9, SAMD9L, SAMHD1, SEC61A1, SECTM1, SEH1L, SELL, SELP, SERPINA3, SERPING1, SETD2, SHFL, SHMT2, SIRPA, SIRPB1, SIRPG, SLAMF7, SLC11A1, SLC25A28, SLC26A6, SLC30A8, SMPD1, SNCA, SOCS1, SOCS3, SOD2, SP100, SP110, SPPL2A, SRI, SSPN, ST3GAL5, ST8SIA4, STAR, STAT1, STAT2, STAT3, STAT4, STX11, STX4, STX8, STXBP1, STXBP2, STXBP3, STXBP4, SUMO1, SUPT5H, SYNCRIP, TAP1, TAPBP, TBK1, TDRD7, TENT5A, TLR2, TLR3, TLR4, TMEM140, TMT1B, TNFAIP2, TNFAIP3, TNFAIP6, TNFSF10, TOR1B, TP53, TPR, TRAFD1, TREX1, TRIM10, TRIM14, TRIM17, TRIM2, TRIM21, TRIM22, TRIM25, TRIM26, TRIM29, TRIM3, TRIM31, TRIM34, TRIM35, TRIM38, TRIM45, TRIM46, TRIM48, TRIM5, TRIM56, TRIM6, TRIM62, TRIM68, TRIM8, TTLL12, TXK, TXNIP, TYK2, UBA52, UBA7, UBB, UBC, UBD, UBE2E1, UBE2K, UBE2L6, UBE2N, UPP1, USP18, VAMP3, VAMP4, VAMP5, VAMP8, VCAM1, VIM, VPS26B, WARS1, WAS, WNT5A, XAF1, XCL1, XCL2, YTHDF2, YTHDF3, ZBP1, ZNFX1, ZYX

Column: media-3.xlsx-Table_4_Pool_IFN_I_II_gene_sets-Unnamed_23
Genes (432): AAAS, ABCE1, ACOD1, ACTG1, ACTR2, ACTR3, ADAMTS13, ADAR, AIF1, APOL6, AQP4, ARG1, ARG2, ARID5B, ARIH1, ARL4A, ASL, ASS1, AUTS2, B2M, BANK1, BATF2, BPGM, BST2, BTG1, CACTIN, CALCOCO2, CAMK2A, CAMK2B, CAMK2D, CAMK2G, CAPG, CASP1, CASP3, CASP4, CASP7, CASP8, CAV1, CCL1, CCL11, CCL17, CCL19, CCL2, CCL20, CCL22, CCL24, CCL25, CCL26, CCL3, CCL4, CCL5, CCL7, CCL8, CCRL2, CD274, CD38, CD40, CD44, CD47, CD69, CD74, CD86, CDC37, CDC42, CDC42EP2, CDC42EP4, CDKN1A, CFB, CFH, CFHR4, CIITA, CITED1, CLDN1, CMKLR1, CMPK2, CMTR1, CNOT7, CNP, CRIPTO, CSF1, CSF2RB, CX3CL1, CXCL10, CXCL11, CXCL16, CXCL9, CYP11B1, CYP11B2, CYP27B1, DAPK1, DAPK3, DCST1, DDX60, DHX58, DNAJA3, EDN1, EGR1, EIF2AK2, EIF4A1, EIF4A2, EIF4A3, EIF4E, EIF4E2, EIF4E3, EIF4G1, EIF4G2, EIF4G3, ELF1, EPSTI1, EVL, FADD, FAS, FGL2, FLNB, FPR1, GAPDH, GBP2, GBP3, GBP5, GBP6, GBP7, GCH1, GMPR, GPR18, GSN, GZMA, HCK, HELZ2, HERC6, HIF1A, HMGB1, HPX, HSP90AB1, ICAM1, IDO1, IFI27, IFI30, IFI35, IFI44, IFI44L, IFIH1, IFIT1, IFIT2, IFIT3, IFITM1, IFITM2, IFITM3, IFNA1, IFNA13, IFNA2, IFNA4, IFNA6, IFNAR1, IFNAR2, IFNB1, IFNG, IFNGR1, IFNGR2, IKBKE, IL10RA, IL12B, IL12RB1, IL15, IL15RA, IL18, IL18BP, IL23R, IL2RB, IL6, IL7, IP6K2, IRAK1, IRF1, IRF2, IRF3, IRF4, IRF5, IRF6, IRF7, IRF8, IRF9, ISG15, ISG20, ISOC1, ITGB7, JAK1, JAK2, KIF16B, KIF5B, KLRK1, KPNA1, KPNA2, KPNA3, KPNA4, KPNA7, KPNB1, KYNU, LAMP3, LAP3, LATS2, LCP2, LGALS3BP, LGALS9, LPAR6, LSM14A, LY6E, LYSMD2, MAPK3, MARCHF1, MAVS, MED1, MEFV, METTL3, MID1, MMP12, MOV10, MRC1, MTHFD2, MUL1, MVB12A, MVP, MX1, MX2, MYC, MYD88, MYO18A, MYO1C, NAMPT, NCAM1, NCOA3, NCOA7, NDC1, NEDD4, NFKB1, NFKBIA, NLRC5, NMI, NOD1, NOD2, NOS2, NR1H2, NR1H3, NUB1, NUP107, NUP133, NUP153, NUP155, NUP160, NUP188, NUP205, NUP210, NUP214, NUP35, NUP37, NUP43, NUP50, NUP54, NUP62, NUP85, NUP88, NUP93, NUP98, OAS2, OAS3, OGFR, OTOP1, P2RY14, PARP12, PARP14, PARP9, PDE12, PDE4B, PECAM1, PELI1, PFKP, PIAS1, PIAS4, PIM1, PIN1, PLA2G4A, PLCG1, PLSCR1, PML, PNP, PNPT1, POM121, PPARG, PPM1B, PRKCD, PROCR, PSMA2, PSMA3, PSMB10, PSMB2, PSMB8, PSMB9, PSME1, PSME2, PTAFR, PTGS2, PTPN1, PTPN11, PTPN2, PTPN6, RAB11FIP5, RAB12, RAB20, RAB43, RAB7B, RAE1, RANBP2, RAPGEF6, RBCK1, RIGI, RIPK1, RIPK2, RNASEL, RNF213, RNF31, RPL13A, RPS27A, RPS6KB1, RSAD2, RTP4, SAMD9L, SAMHD1, SEC61A1, SEH1L, SELL, SELP, SERPING1, SETD2, SHFL, SHMT2, SIRPA, SLAMF7, SLC11A1, SLC25A28, SLC26A6, SLC30A8, SMPD1, SNCA, SOCS1, SOCS3, SOD2, SP100, SP110, SPPL2A, SRI, SSPN, ST3GAL5, ST8SIA4, STAR, STAT1, STAT2, STAT3, STAT4, STX11, STX8, STXBP1, STXBP2, STXBP3, STXBP4, SUMO1, SYNCRIP, TAP1, TAPBP, TBK1, TDRD7, TENT5A, TLR2, TLR3, TLR4, TMEM140, TMT1B, TNFAIP2, TNFAIP3, TNFAIP6, TNFSF10, TOR1B, TPR, TRAFD1, TREX1, TRIM10, TRIM14, TRIM2, TRIM21, TRIM25, TRIM26, TRIM29, TRIM3, TRIM31, TRIM35, TRIM38, TRIM45, TRIM46, TRIM56, TRIM6, TRIM62, TRIM68, TRIM8, TTLL12, TXK, TXNIP, TYK2, UBA52, UBA7, UBB, UBC, UBD, UBE2E1, UBE2K, UBE2L6, UBE2N, UPP1, USP18, VAMP3, VAMP4, VAMP5, VAMP8, VCAM1, VIM, VPS26B, WAS, WNT5A, XAF1, XCL1, YTHDF2, YTHDF3, ZBP1, ZNFX1, ZYX
